Paper: PMC11283025
Source: Rummagene, which extracts columns of genes from supplementary tables. Genes are given as human symbols even where the study used another organism, and not in the table's order.

Column: mmc1.pdf-0-Gene; mmc1.pdf-1-Target; mmc2.pdf-7-Gene; mmc2.pdf-8-Target
Genes (9): C1QTNF6, COL6A3, DNER, KMT2B, MFAP1, PAFAH1B2, PCDH19, QTMAN, XPO4
